Gene lists read by software from the paper's tables and supplementary files (Rummagene). Names were converted to human gene symbols, whatever the organism studied; row order is not kept.

Genes (735): BDP1, APBB3, MAP1LC3A, ARID3A, MAPK6, ZFP36L2, ZNF287, KCTD6, SEC63, CDKN1C, TMEM183A, FAM20C, IMMP1L, TMTC4, ETV3, CSGALNACT1, LIN52, SH2B2, HIBCH, SCOC, VAV3, VMA22, CEP135, LAX1, TREM2, MARS2, MAX, RAB3D, PIGK, MID1IP1, HMGA1, PRPF19, MED1, GRPEL2, MIA3, EXOC4, CAP1, PBX3, LGALSL, SLC39A9, ANKZF1, SREK1IP1, GNG7, NYNRIN, PTPN22, S100A8, CTSZ, POU6F1, COL27A1, LIMD2, HSF1, AIFM1, PRPF18, EWSR1, TBKBP1, ZNF879, ARL11, MGARP, FXYD6, SOX4, OSGIN2, SUSD3, PPP1R15B, MAN2A1, NSMAF, FNIP1, HERPUD2, IFI35, LILRA4, SH3YL1, ATXN7L3B, TELO2, ERAS, TRIB2, NT5C2, WAS, ADCY3, CCR5, RNF40, KPNA5, WDFY4, GDI1, PSMA1, ANAPC11, TNFSF9, DAPL1, ZMYND8, PCIF1, HDHD2, GATM, UBE2M, ERGIC2, STK40, DUS2, CHTF8, ZNF354A, PRKAR1B, EXD2, NDUFB9, S1PR5, EFCAB14, DDX19B, GPBP1L1, CREBZF, GCSAM, PLA2G15, GEMIN7, FKRP, ZNF432, PTPN5, MMP28, SAMD13, DIAPH2, PGRMC1, ZBTB26, EFHD2, RNF38, BAK1, DDX59, ZC3H3, ZNF583, VMA21, CIC, ST8SIA1, UBE2G1, SLC30A6, YWHAG, TRADD, LRIF1, KLF4, SMUG1, PIGA, FBXO5, GPX7, ZNF512B, RBM33, STAC3, PRPF38A, NSMCE2, DCTN3, TCTA, SH3BGRL, B3GALT2, TMEM147, GNPTAB, ANP32E, SNCB, SMIM3, YWHAH, ZFYVE26, CSNK2B, NUDT18, CAMTA1, ATOSB, B2M, DTD1, KIAA1958, LATS2, CYB561D1, SASS6, COXFA4, WWP2, NF2, BACH1, CLEC4D, AP1AR, ELK3, SERPINH1, DUSP28, CCDC112, MIS12, GABARAPL2, POFUT4, RAB3GAP1, IPO11, NFS1, PDCD6, TARBP2, MED7, ZNF784, NSMF, CFL2, CLK3, KIRREL3, FZD3, HIPK2, SKIL, ZNF322, MEMO1, RBM23, LAGE3, GNAQ, XRN1, ABI1, KAT2B, ADAMTSL5, MCCC2, SNN, SEC22C, SFXN1, ST6GALNAC4, IL1RN, CHCHD10, CTSD, KCNN3, FASLG, PPARGC1B, POU2F1, ZBTB37, CAMLG, ORMDL3, CD302, RDH10, UBE2Z, PTPN12, CCDC28B, NDST2, REV3L, CCDC107, FRMD4B, DUSP10, ITGB3BP, ZNF341, UBE2E1, AP3M1, MTRF1, NEK3, CAMK2N1, ZWINT, FLT3, NEU3, SLC20A1, MRPL27, SNAP23, DUSP5, UQCRH, REXO1, RRM2, DFFB, PTAR1, LRP4, YOD1, VWA1, CHMP2B, FAM3C, SKAP2, CDKN2C, FOXN2, USP38, CASP3, LHFPL2, ZNF23, MEIS1, CALCOCO1, ZCCHC13, CGRRF1, DBN1, CCND2, ANKRD46, COTL1, ZNF787, ALDH7A1, LAMP3, RBMS1, TOMM20, ITGB3, MRPL43, ELK1, FKBP11, RAP1B, SLC9B2, EHHADH, AKTIP, KLHL15, GINS2, CD247, PPCS, ATXN3, ZNF268, SLC25A15, AQP3, SOCS1, KAT5, TMF1, TP53, TRIM41, NCBP2, CTNNA3, SERTAD3, EOGT, PPP1CA, MPP1, RPL15, CCNJ, LRIG2, KLF5, ARG2, ARHGDIB, SLC48A1, TRMT61B, VEGFB, EIF4G2, BCL2L2, CLIC1, SUCLG1, WDR27, CCDC18, UBE2G2, IQCB1, EIF4EBP2, RAB11FIP4, TMEM38B, TRAF1, IDH1, BZW1, CD86, SAMD3, BCKDHA, SLA2, SCAMP5, AKAP5, ZNF24, RHOA, RBPMS2, TAX1BP1, CPEB3, LAMTOR5, VCF1, GCNT4, ORAI3, ZNRF2, NAA30, DOK3, RGS3, UBTF, KCNE3, TOB1, NPL, ZDHHC5, NSG1, GRIPAP1, CANT1, POMGNT1, MMP14, CKS2, IFFO2, GAS7, MXI1, TIMM9, FAF2, AP1S1, TRAT1, NRXN2, SAYSD1, THRA, KCTD14, HNRNPK, ZMYM5, ARPC5, KLHDC8B, RBM47, DSTYK, GBA2, DNAJB9, PTAFR, PPP6R3, AGO1, TLR2, BCAT2, TMEM143, ALDH9A1, DCAF6, TNRC6B, DTX2, CUEDC1, ADD3, GNG5, FAM222B, UHRF2, TARDBP, ICOS, SNTB2, SMARCAD1, RBM7, WWOX, E2F5, ZNF384, RRN3, MICAL2, BNIP3, CBL, LIN9, CBX2, RPL22L1, ARHGAP17, TM9SF3, EGR3, IST1, AFF1, XRCC4, PARM1, OTUD5, NXPE3, UGP2, CNEP1R1, VAMP1, XKR8, GKAP1, RPS10, LAPTM4A, COX7A2L, TMEM187, DUT, SLC25A27, KCTD17, RAD17, RIOK2, TMEM234, AMT, CXCL16, HOMER1, DYNC1LI1, TBP, EVI5, VEZF1, G3BP2, GLO1, SNX8, UBD, SMOX, ZNF200, FBXO33, ZNF710, ZNF689, MEX3B, DECR1, UPF3A, CSDE1, MDM4, CEP41, TMEM39A, TEF, FBXW7, PEX11B, SPIN1, KIF18B, GEM, FBXO44, SH2D1A, RTKN2, USP27X, LCMT2, TMT1A, CD300A, DNAJC30, RDX, DNTTIP1, SNX30, PTPRR, FICD, SNRNP40, LAS1L, COX7B, DUS4L, STEAP2, KLHL3, GXYLT1, DR1, ATP1B3, SIGLEC1, FNDC3B, DDR1, PSTK, NEDD8, ZNF345, CAMKK2, EGLN1, PPP1R37, E2F6, LCOR, ADPGK, GPATCH3, ZNF527, GTF2F2, PPP1R8, KCTD21, TNFRSF17, ITGB7, LBH, GIPC1, SCRN1, B3GNT7, IGF1R, ZNF684, ZNF639, SLC2A13, ARMC1, ZDHHC16, BLTP1, CDC25A, ZCRB1, PRPF3, RAB27A, RAD54B, TGFB1I1, PIR, SEC22A, TRPT1, GPR161, ATOX1, PARPBP, ATPAF1, ARID3B, GPR180, KIAA0040, SMIM7, GPATCH2, WHR1, CD69, USP48, GCDH, BTG2, TRIAP1, BEGAIN, TOMM7, IL5RA, ARHGAP24, PTGR1, GCH1, RNF141, TMEM41A, SMARCA5, KDELR3, RNF41, HMGN5, SLC5A6, SUCLG2, ATP9A, PARD6B, UBAP2L, IRF9, MAP4K3, COIL, IMPA1, MORC3, AFF4, RFX4, CCNF, UPF3B, EEF2K, ENOPH1, FAM133B, DDX19A, BTBD7, PCCA, PHACTR2, PRPF38B, DCAF16, DPYD, PABPN1, PIANP, NOM1, NFE2L2, UTP3, LPGAT1, CNTRL, TOMM22, LARP4B, MCFD2, ARFIP1, MMD, GALNT3, MYCL, NRAS, SNX12, TET3, RPTOR, IBTK, CDKN1A, ZNF502, MARCKS, DUSP16, CCL3, COL1A2, UBA1, DHX32, IGDCC3, HIGD2A, CCR7, AHCTF1, ADCYAP1R1, GPR82, SLX4, UBTD2, USP28, ERP29, DUSP22, GABBR1, HNRNPA1, NFKBIB, ADRB2, SPRED2, MRPL33, HIF1A, TRMT112, MTPAP, FKBP4, RSBN1, AHSA1, IL12RB1, LMBR1L, TGFBR1, CREB1, RNF121, ZNF140, MAPRE2, SPHK1, MXD1, EBF1, TPP1, SKA2, WASL, NECAP1, ANKRD44, SP1, HIPK3, EDEM3, WARS2, ERN1, PAAF1, GLYR1, ING3, CLTA, SCAF11, ESR1, TMBIM4, TSN, AURKA, TCF4, UBE2R2, RNF7, RNFT1, CNPY3, GINS4, SLC30A4, SEL1L3, RNF146, BCL2, ZNF300, TTLL4, TIMM22, PLEKHB2, IL10, ARL6IP4, IGF2BP3, CPEB2, HRH2, PFN2, XPO7, MED31, TSC22D3, GALC, GALNT7, TFRC, STX17, FAIM, TWF1, STX3, XPNPEP2, PDIA6, PIGU, IQGAP2, ACVR1B, ADRB3, KCTD12, CSNK2A1, SPTLC1, EML2, ADRB1, N4BP1, ARRDC3, CPEB4, ACER2, COG8, MLEC, CDK8, ARL4D, NAIF1, CD3E, SPRYD4, ZNF227, CLP1, TAF9B, RGS19, ZNF655, SLC25A32, KDM4A, ABCB9, GOLGA7B, MSTO1, COLGALT1, ZBED4, B3GNT9, CTSF, DNAJC4, BTF3L4, ZBTB16, DNAJC1, MRPS35, EAF1, KIF16B, MOGS, ALYREF, RAD54L2, RINL, BCL2L11, ZBTB35, TMEM213, PRKAR2A, ERICH1, RNFT2, GNPAT, CMC4, SUCLA2, KNTC1, TIMM17A, PARK7, SEC11A, TMLHE, THOC7, LMAN1, CD28, TMEM86A, HEBP1, GOLGA4
Column: Table1.XLSX-Table_S4-Unnamed_10
Caption: Click here for additional data file

Genes (530): PARM1, RNF40, RFX4, SMARCAD1, TNRC6B, DHX32, SLC2A13, GTF2F2, NOM1, ZFP36L2, CREBZF, GOLGA7B, CCNJ, TOMM22, KAT2B, ATP1B3, COLGALT1, GLYR1, IQCB1, TELO2, CDC25A, PTAR1, GALNT7, SNN, OTUD5, PIANP, TMEM41A, GPATCH3, PARD6B, SPRED2, E2F5, NCBP2, PCIF1, ZNF23, ZNF300, DCAF16, CTSF, UPF3A, CCDC28B, N4BP1, KNTC1, IL12RB1, PTPN12, CCR7, THOC7, CYB561D1, DUSP5, MTRF1, AP1AR, CD86, MAPRE2, MAPK6, COL27A1, RNFT1, CBL, EOGT, PIGU, AQP3, AFF4, SUCLG2, TMLHE, MID1IP1, NF2, UBE2G2, ZMYND8, EDEM3, SLC9B2, FNIP1, TMEM213, LMAN1, LAS1L, WAS, SPHK1, DUS4L, NDST2, PARPBP, FAIM, ADCYAP1R1, CASP3, NDUFB9, BCAT2, PPARGC1B, ADAMTSL5, IL1RN, SH2B2, BCL2, SNX12, ZMYM5, IQGAP2, CGRRF1, SOCS1, DPYD, FRMD4B, ZNF689, WHR1, CTSZ, GAS7, AGO1, COIL, ANKZF1, LPGAT1, TRIB2, IRF9, PDCD6, CD300A, DAPL1, UQCRH, TMEM39A, PPP1R15B, EBF1, FBXW7, ARID3A, FASLG, ANP32E, GLO1, DUSP28, RAP1B, GOLGA4, SNCB, IMPA1, KCTD12, SLC39A9, COXFA4, DUSP10, KAT5, GIPC1, WARS2, CCDC18, RBM47, WWOX, TRADD, NRXN2, NFS1, RPTOR, BDH1, ATOX1, TMEM187, MRPS35, HIPK3, ERAS, CNEP1R1, SH3YL1, TRIM41, STX17, DFFB, PPP1CA, SLC20A1, SMIM7, ESR1, LIN52, ZNF879, MARCKS, SKA2, UBTD2, HIBCH, VEZF1, ZNF655, POU2F1, GXYLT1, GCH1, ARFIP1, BEGAIN, TMEM143, GINS2, CCNF, KDELR3, AP3M1, PPCS, REXO1, DDX19A, STK40, CDK8, ITGB3, EAF1, CAMLG, PCCA, KLF4, NDRG2, AMT, FAM222B, PRPF19, THRA, TNFSF9, KIRREL3, PIGK, FLT3, ZNF354A, MCFD2, CLEC4D, ZNF227, CCL3, LMBR1L, TMTC4, STAC3, CAMTA1, ANKRD44, SKAP2, LATS2, RAB3GAP1, USP27X, SLC25A27, CMC4, IBTK, NSMCE2, SEL1L3, REV3L, BTG2, SNRNP40, MYCL, EHHADH, IGF2BP3, ATXN7L3B, GABARAPL2, AFF1, ZFYVE26, FAM133B, TEF, AURKA, NEDD8, SH3BGRL, ERICH1, GPR161, FICD, RRM2, POFUT4, LAPTM4A, ZNF502, DUS2, DNAJC1, TMEM147, RPL15, KCNE3, TOMM7, CDKN1A, SLC30A6, VCF1, ORMDL3, VWA1, BAK1, RGS19, IGDCC3, SAMD3, ERN1, PARK7, RBM7, HMGN5, MRPL27, XPNPEP2, CEP135, SUCLA2, TNFRSF17, LRP4, RIOK2, DNAJC4, GNAQ, RAB3D, FXYD6, GNPAT, DUSP22, SNX30, TRMT112, DUSP16, MPP1, BCL2L11, MAP1LC3A, TFRC, NRAS, PRKAR2A, EGLN1, FKRP, SMIM3, CAP1, HSD17B12, CPEB4, TBP, SLC25A15, ZBTB16, NSMAF, MMP14, GALNT3, RAD54L2, CIC, ATP9A, VMA21, ZNF527, YWHAH, CHMP2B, KCTD14, GATM, CKS2, LARP4B, KCTD21, MRPL33, ZNF787, AKAP5, DSTYK, RAD54B, UBTF, ARHGAP24, GNPTAB, RNFT2, KPNA5, NSMF, APBB3, NFE2L2, ZNF341, TLR2, LIMD2, FKBP4, DDR1, PRPF38B, MED7, ARL6IP4, GCNT4, GCSAM, HDHD2, CXCL16, GPBP1L1, CSDE1, UPF3B, ZNF322, ZNF200, USP48, KIAA0040, CREB1, PGRMC1, LHFPL2, ZBTB26, TCTA, KCTD6, ZBTB37, CLP1, ERGIC2, TGFB1I1, ADRB3, CDKN2C, PRPF3, E2F6, AHSA1, SREK1IP1, LGALSL, TMEM86A, DNTTIP1, EXD2, TAX1BP1, ELK1, EXOC4, ALDH9A1, ACER2, NECAP1, KLHDC8B, RRN3, UBE2M, GPATCH2, BDP1, RBMS1, LILRA4, ZBTB35, PRPF38A, PPP1R37, RBPMS2, TREM2, MIA3, IDH1, IFFO2, ZWINT, NFKBIB, SCAMP5, CD247, MCCC2, UHRF2, KCNN3, COTL1, ZBED4, DOK3, PTPRR, EVI5, IST1, SOX4, PPP1R8, CD3E, GDI1, CALCOCO1, SMOX, DTX2, BTBD7, IGF1R, TTLL4, ARL11, SLC30A4, AIFM1, RAB11FIP4, FOXN2, LAMTOR5, MAX, MEIS1, SLX4, ADPGK, WDR27, ZCRB1, TIMM22, B2M, CNTRL, MIS12, NEK3, TRPT1, HSF1, PBX3, NT5C2, PRKAR1B, MMD, ARHGAP17, EGR3, UBE2E1, FNDC3B, DUT, PDIA6, RNF41, TRAT1, CFL2, PTAFR, MOGS, CD69, ABCB9, ANAPC11, PAAF1, ZNF784, ARL4D, ZDHHC5, RAB27A, KLHL3, UGP2, PSMA1, TWF1, SUCLG1, VMA22, PABPN1, FBXO5, KCTD17, GABBR1, SPRYD4, TM9SF3, TCF4, PTPN22, ALYREF, TMBIM4, TRMT61B, CPEB2, XKR8, TSN, ZC3H3, ZDHHC16, MLEC, POMGNT1, DNAJC30, EWSR1, ELK3, CTNNA3, ARMC1, SLA2, RNF146, ACVR1B, ZNF384, KDM4A, CBX2, GPR180, NPL, HIPK2, ATOSB, TARBP2, VKORC1, LRIF1, PEX11B, HERPUD2, RSBN1, ZNF287, WDFY4, SAYSD1, ZNF583, ANKRD46, USP38, CD302, B3GNT7, KLHL15, RDH10, COX7A2L, MEMO1, SH2D1A, STEAP2, CCND2, SCOC, XRCC4, RPS10, CLIC1, GBA2, ST8SIA1, PLEKHB2, NAA30, SLC25A32, TSC22D3, DCTN3, TAF9B, WWP2, ITGB3BP, POU6F1, SMUG1, ADCY3, SMARCA5, PSTK, MRPL43, LCMT2, UBAP2L, TIMM17A, ERP29, KIF18B, DIAPH2, ALDH7A1, ATPAF1, GINS4, VAMP1, ZNRF2, ETV3, FZD3, MMP28, PIR, AP1S1, SNTB2, KIF16B, DDX19B, ST6GALNAC4
Column: Table1.XLSX-TableS5-Unnamed_3
Caption: Click here for additional data file

Genes (393): DNAJB9, EXD2, ERAS, HMGA1, DECR1, ERGIC2, ATXN3, SNTB2, TRAT1, FAM3C, MRPS35, IGF2BP3, OTUD5, DDX19B, GINS2, RAP1B, TMBIM4, TSC22D3, POFUT4, YWHAG, DCAF16, AP1AR, CCDC28B, POMGNT1, PDCD6, SCAF11, PIGK, DUSP5, REXO1, TRMT61B, MAP4K3, BAK1, NSMCE2, PTAFR, TBKBP1, IQCB1, GNPTAB, TRADD, MED31, MSTO1, ALYREF, KLHL3, MYCL, PRPF38B, PRPF18, E2F6, GKAP1, PARK7, KCTD14, ACVR1B, DNAJC4, BZW1, CHMP2B, USP48, CCR5, CANT1, VWA1, CGRRF1, COXFA4, MEIS1, PAAF1, COX7A2L, RNFT1, MRPL33, ABCB9, LAPTM4A, ZNF502, PTPN12, GTF2F2, ARL6IP4, SPRYD4, TIMM22, CCND2, ARMC1, LIN52, STK40, LAS1L, LILRA4, B3GNT9, TBP, LIMD2, MAN2A1, UGP2, FZD3, PLEKHB2, TLR2, TAF9B, SEL1L3, PCCA, RAB11FIP4, IFFO2, UTP3, MEMO1, MAPRE2, CMC4, ST6GALNAC4, IL5RA, DUS2, PDIA6, CSGALNACT1, EFHD2, PRPF38A, KCTD17, COL27A1, SMARCA5, PGRMC1, CASP3, SMUG1, NFS1, LATS2, RNF41, RPTOR, COX7B, GNAQ, TMEM234, FICD, CCDC112, BCL2, ZNF784, UBTD2, HIGD2A, DUSP10, SEC22A, ZNF432, TSN, SNX12, GALNT3, MTPAP, GDI1, BCAT2, PPP1CA, B2M, MARS2, PEX11B, MLEC, FBXO5, CREBZF, CPEB3, PIGU, PARM1, MPP1, HERPUD2, SPRED2, TNFSF9, AFF1, HNRNPK, SCOC, AGO1, ATPAF1, TIMM9, NF2, TMEM143, GAS7, CCNJ, LBH, ABI1, RPL22L1, DTD1, EAF1, VEGFB, CLP1, LAX1, NFE2L2, KIAA0040, MEX3B, TREM2, MED7, PRKAR1B, STX3, MED1, COG8, PIANP, STEAP2, TMEM147, EGR3, SNX30, AKTIP, MRPL43, PCIF1, TTLL4, WARS2, TMEM187, TOMM22, CSDE1, IQGAP2, NDUFB9, SLC48A1, GABARAPL2, RINL, UBE2M, IST1, PFN2, TNFRSF17, ZWINT, LAMTOR5, AQP3, LCMT2, CLTA, ZNF879, SERTAD3, ANAPC11, ARHGAP24, ARL11, FAM20C, CNPY3, CTSD, KIF16B, PTGR1, TP53, MMP28, MOGS, UBD, SUSD3, SLX4, DUSP22, UBE2Z, ADRB3, TOMM20, DUSP28, GNPAT, TMEM41A, ZDHHC5, SMOX, HEBP1, CD86, RBPMS2, ZCCHC13, YWHAH, NFKBIB, CNEP1R1, ENOPH1, SLC25A15, FBXW7, DTX2, CUEDC1, POU2F1, AMT, VMA21, SNN, PPCS, MARCKS, GPATCH2, CAMLG, DNAJC30, CDKN1A, TAX1BP1, FKBP4, TRIAP1, HOMER1, KLF5, SKAP2, IL1RN, NSMF, GCH1, GEMIN7, IL10, KLHDC8B, RAB3GAP1, ALDH7A1, EDEM3, GRIPAP1, HIF1A, ZNF684, CTSF, ORMDL3, MAX, GNG7, TM9SF3, PSMA1, CSNK2B, ANKZF1, CFL2, CDC25A, CXCL16, NAA30, CHTF8, WHR1, MAPK6, SLC30A4, DAPL1, GABBR1, GIPC1, CEP41, N4BP1, MGARP, SNX8, TRAF1, CDKN1C, ERP29, CHCHD10, EBF1, KCTD12, DUS4L, SFXN1, MICAL2, WDR27, MXI1, SAYSD1, AHSA1, ARRDC3, VAMP1, DOK3, SERPINH1, ARID3B, CYB561D1, LGALSL, ZNRF2, FNDC3B, ZC3H3, RAD54B, ATXN7L3B, XKR8, NSG1, ZNF341, IBTK, ATOX1, DCAF6, ZNF689, KDELR3, RBM47, ARFIP1, ADRB1, FAM222B, SAMD13, CREB1, HIBCH, TGFB1I1, EOGT, SLA2, UQCRH, CTSZ, ZNF787, PPP1R37, ZBTB35, UBE2R2, VCF1, KCNE3, XPNPEP2, ADCY3, GOLGA7B, CDKN2C, SPTLC1, ATOSB, ARL4D, CD300A, LRP4, KAT5, ST8SIA1, GPATCH3, KCNN3, SLC9B2, ANP32E, DCTN3, SH2D1A, HIPK2, CAP1, RNF121, ITGB7, MMD, ADAMTSL5, UBE2G2, AIFM1, RPS10, SLC30A6, SNRNP40, TMEM183A, SKA2, PPARGC1B, IDH1, DUT, TRIB2, BTF3L4, PLA2G15, GATM, VMA22, RIOK2, RNF7, SH3YL1, EML2, BTG2, SEC63, DDX59, ACER2, TMT1A, GLO1, NYNRIN, XRCC4, NUDT18, DIAPH2, OSGIN2, CIC, FKRP, SLC2A13
Column: Table1.XLSX-TableS5-Unnamed_11
Caption: Click here for additional data file

Genes (48): UBTD2, EGLN1, HDHD2, ZNF341, SMOX, KCTD17, ZNF787, TREM2, TRADD, HSF1, CCNF, TRAT1, BTG2, FOXN2, POMGNT1, MAX, DNTTIP1, SAYSD1, CLIC1, GCH1, ZBTB26, EWSR1, FAM222B, BTBD7, NSMF, TOMM7, ZNRF2, TIMM17A, SH2D1A, HIPK2, FKRP, RAD54L2, COTL1, CAP1, ZNF527, PPP1R15B, IRF9, VCF1, WHR1, SH3YL1, MLEC, REV3L, ST8SIA1, CTNNA3, TRMT112, SMIM7, BDP1, TNFRSF17
Column: Table1.XLSX-TableS7-Unnamed_5
Caption: Click here for additional data file

Genes (39): MARS2, LAX1, DDX19B, B2M, BCL2, DUSP10, RNF41, IQCB1, USP48, B3GNT9, DTX2, GPATCH2, VMA21, DAPL1, ERAS, COX7B, NAA30, CASP3, ERGIC2, HIF1A, MMP28, SEC63, N4BP1, NSG1, DCTN3, COX7A2L, FKBP4, DDX59, SMARCA5, GNPAT, RPTOR, SUSD3, RPL22L1, EML2, FBXO5, DOK3, TMEM183A, BZW1, EBF1
Column: Table1.XLSX-TableS7-Unnamed_11
Caption: Click here for additional data file

Paper: PMC10206245 (part 2 of 2)
